Paper: PMC10617981 (part 2 of 2)
Source: Rummagene, which extracts columns of genes from supplementary tables. Genes are given as human symbols even where the study used another organism, and not in the table's order.

Column: mmc1.xlsx-A549_one-sample_mod_T-id_mapped
Caption: See also Figure S1 and **Tables S1**  Table S1. Quantitative mass spectrometry data for subgenome-resolved SARS-CoV-2 RNA interactomes, related to Figure 1
Genes (641): A1CF, ABCE1, ACACA, ACLY, ACO2, ACTA1, ACTB, ACTBL2, ACTG1, ACTN1, ACTN4, ADH5, AGO1, AGO2, AHCY, AHNAK, AKAP1, AKR1B1, AKR1B10, AKR1C1, AKR1C3, ALB, ALDH18A1, ALDH1A1, ALDH2, ALDOA, ALDOB, ANKRD30A, ANP32A, ANP32B, ANXA1, ANXA2, ANXA5, AP2A1, AP2B1, AP2M1, APMAP, APOBEC3B, APOBEC3C, APOBEC3F, ARF1, ARG1, ARHGDIA, ARHGDIB, ARL6IP5, ARPC1B, ARPC4, ATP2A2, ATP5F1A, ATP5F1B, ATXN2, ATXN2L, AZGP1, BCLAF1, BLMH, BTN1A1, C11orf68, C18orf21, C1orf35, CACYBP, CAD, CALM3, CALML5, CALR, CAP1, CAPRIN1, CAPZB, CCT2, CCT3, CCT5, CCT6A, CCT7, CCT8, CDH23, CDSN, CELF1, CFL1, CHD3, CHD5, CHORDC1, CLIC1, CLTC, CLUH, CNBP, COPA, COPB2, CORO1C, CPEB4, CPS1, CS, CSDE1, CSE1L, CSRP1, CSTA, CSTB, CTNND1, CYCS, CYP4F11, DARS1, DAZAP1, DCD, DDOST, DDX1, DDX18, DDX19B, DDX21, DDX39A, DDX3X, DDX46, DDX5, DDX6, DEK, DHCR7, DHX15, DHX29, DHX36, DHX57, DHX9, DNAH7, DNAJA1, DNAJA2, DPYSL2, DSC1, DSG1, DSP, DST, DSTN, DYNC1H1, ECM1, EDC4, EDF1, EEF1A1, EEF1A2, EEF1G, EEF2, EFTUD2, EIF1AY, EIF2A, EIF2S1, EIF2S2, EIF2S3, EIF3A, EIF3B, EIF3C, EIF3D, EIF3G, EIF3H, EIF3L, EIF4A1, EIF4B, EIF4E, EIF4G1, EIF4G2, EIF4G3, EIF4H, EIF5A, ELAVL1, ENO1, EPB41L1, EPHX1, EPRS1, ESRP1, EZR, FABP3, FABP5, FAM120A, FAM120C, FASN, FBL, FH, FKBP4, FLG2, FLNA, FLNB, FMC1-LUC7L2, FMR1, FSCN1, FUBP1, FUBP3, FUS, FXR1, FXR2, G3BP1, G3BP2, G6PD, GANAB, GAPDH, GDI1, GDI2, GEMIN5, GIGYF2, GNB1, GOLT1B, GPATCH8, GPI, GRSF1, GSPT1, GSR, GSTP1, GTF3C1, H1-0, H1-2, H1-3, H1-4, H1-5, H2AC19, H2BC17, H3-7, H3C15, H4C15, HABP4, HACD3, HADHA, HBA2, HDGF, HDLBP, HMGB1, HNRNPA0, HNRNPA1, HNRNPA2B1, HNRNPA3, HNRNPAB, HNRNPC, HNRNPD, HNRNPDL, HNRNPF, HNRNPH1, HNRNPH3, HNRNPK, HNRNPL, HNRNPM, HNRNPR, HNRNPU, HRNR, HSD17B11, HSP90AA1, HSP90AB1, HSP90B1, HSPA1A, HSPA4, HSPA5, HSPA8, HSPA9, HSPB1, HSPD1, HSPE1, HSPH1, IARS1, IARS2, IFIT5, IGF2BP1, IGF2BP2, IGF2BP3, ILF3, IQGAP1, JMJD1C, JUP, KARS1, KHDRBS1, KHSRP, KIF1C, KIF5B, KIF5C, KPNA2, KPRP, KRT1, KRT10, KRT14, KRT16, KRT17, KRT18, KRT19, KRT2, KRT31, KRT33B, KRT5, KRT6A, KRT6B, KRT7, KRT72, KRT77, KRT78, KRT8, KRT80, KRT86, KRT9, KYNU, LARP1, LARP1B, LARP4, LARP4B, LASP1, LCP1, LDHA, LDHB, LMAN1, LMNA, LMNB1, LONP1, LRPPRC, LSM14A, LSM14B, LSM3, MAP3K20, MAP4, MATR3, MBNL1, MCCC1, MCCC2, MCM3, MCM5, MCM6, MCU, MDH1, MDH2, MGST1, MKRN2, MLEC, MOV10, MRPS26, MSI2, MSN, MTHFD1, MTHFSD, MVP, MYH13, MYH9, MYO1B, MYOF, NACA, NAP1L4, NARS1, NASP, NAT10, NME1-NME2, NMT1, NONO, NPM1, NQO1, NUCLEOLIN, NUFIP2, NUMA1, P4HB, PA2G4, PABPC1, PABPC3, PABPC4, PABPC4L, PAFAH1B1, PAICS, PAIP1, PARK7, PARP1, PARP12, PATL1, PC, PCBP1, PCBP2, PCCA, PCCB, PDCD6IP, PDHA1, PDIA3, PDIA4, PDK4, PDLIM1, PEBP1, PFKP, PFN1, PGAM1, PGD, PGK1, PHB1, PHB2, PHGDH, PIP, PKM, PKP1, PLAA, PLEC, PNN, POP1, POP4, POP7, PPA1, PPIA, PPIB, PPP1CA, PPP1CB, PPP1CC, PRDX1, PRDX2, PRDX3, PRDX4, PRDX6, PRKDC, PRMT1, PRP4K, PRRC2C, PRSS1, PSMB5, PSMB6, PSMD1, PSMD3, PSMD6, PTBP1, PTBP3, PTGES3, PTGR1, PTMA, PUF60, PUM1, PUM2, PURA, PURB, PYGB, R3HDM1, R3HDM2, RAB10, RAB13, RAB1A, RAB1B, RAB2A, RAB3D, RAB7A, RACK1, RALY, RAN, RANBP1, RANBP2, RBBP4, RBBP6, RBFOX1, RBM14, RBM24, RBM3, RBM39, RBM4, RBM47, RBMS1, RBMS2, RBMX, RBPMS, RCC2, RDX, RECQL, RMP64, RPL10A, RPL11, RPL12, RPL13, RPL13A, RPL14, RPL15, RPL18A, RPL19, RPL21, RPL22, RPL23, RPL23A, RPL26, RPL27, RPL27A, RPL28, RPL29, RPL3, RPL30, RPL31, RPL34, RPL37, RPL4, RPL5, RPL6, RPL7, RPL7A, RPL8, RPLP0, RPLP2, RPN1, RPN2, RPP25, RPP25L, RPP30, RPP38, RPP40, RPS10, RPS11, RPS12, RPS13, RPS14, RPS15, RPS15A, RPS16, RPS18, RPS2, RPS20, RPS23, RPS24, RPS26, RPS27, RPS27A, RPS28, RPS3, RPS3A, RPS4X, RPS5, RPS6, RPS7, RPS8, RPS9, RPSA, RTCB, RTRAF, S100A4, S100A6, S100A7, S100A8, S100A9, SAP18, SBSN, SDCBP, SDHA, SEC23A, SEPTIN6, SERBP1, SERPINB12, SERPINB3, SET, SF3B2, SF3B3, SFPQ, SHFL, SHMT2, SLC25A3, SLC25A5, SLC25A6, SLC7A5, SMU1, SND1, SNRNP200, SNRNP70, SON, SPATS2L, SQSTM1, SRC, SRRM2, SRSF1, SRSF2, SRSF3, SRSF5, SRSF6, SRSF7, SRSF9, SSB, SSR4, SSRP1, ST6GALNAC1, STAT1, STAU1, STIP1, STMN1, STRAP, STT3A, SUPT16H, SYNCRIP, TAGLN2, TARDBP, TCOF1, TCP1, TECR, TGM2, TGM3, TIA1, TIAL1, TKT, TM9SF2, TMED2, TMEM205, TMSB10, TMSB4X, TNPO1, TOP2A, TOP2B, TPI1, TPM3, TPR, TRA2B, TRAP1, TRIM25, TRIM28, TRIM56, TSLIG3A, TTF2, TTN, TUBA1A, TUBA8, TUBB, TUBB3, TUBB4B, TUFM, TXN, TXNRD1, U2AF2, U2SURP, UBA1, UBA2, UBAP2L, UCHL1, UGDH, UPF1, USO1, USP10, VCP, VDAC1, VDAC2, VDAC3, VIM, WDR1, XRCC5, XRCC6, XRN1, YARS1, YBX1, YBX3, YKT6, YTHDC2, YTHDF3, YWHAE, YWHAG, YWHAH, YWHAQ, YWHAZ, ZC3H4, ZC3H7A, ZC3H7B, ZC3HAV1, ZCCHC3, ZMPSTE24, ZNF598, ZNF804B, ZNFX1

Column: mmc1.xlsx-A549_one-sample_mod_T-geneSymbol
Caption: See also Figure S1 and **Tables S1**  Table S1. Quantitative mass spectrometry data for subgenome-resolved SARS-CoV-2 RNA interactomes, related to Figure 1
Genes (640): A1CF, ABCE1, ACACA, ACLY, ACO2, ACTA1, ACTB, ACTBL2, ACTG1, ACTN1, ACTN4, ADH5, AGO1, AGO2, AHCY, AHNAK, AKAP1, AKR1B1, AKR1B10, AKR1C1, AKR1C3, ALB, ALDH18A1, ALDH1A1, ALDH2, ALDOA, ALDOB, ANKRD30A, ANP32A, ANP32B, ANXA1, ANXA2, ANXA5, AP2A1, AP2B1, AP2M1, APMAP, APOBEC3B, APOBEC3C, APOBEC3F, ARF1, ARG1, ARHGDIA, ARHGDIB, ARL6IP5, ARPC1B, ARPC4, ATP2A2, ATP5F1A, ATP5F1B, ATXN2, ATXN2L, AZGP1, BCLAF1, BLMH, BTN1A1, C11orf68, C18orf21, C1orf35, CACYBP, CAD, CALM3, CALML5, CALR, CAP1, CAPRIN1, CAPZB, CCT2, CCT3, CCT5, CCT6A, CCT7, CCT8, CDH23, CDSN, CELF1, CFL1, CHD3, CHD5, CHORDC1, CLIC1, CLTC, CLUH, CNBP, COPA, COPB2, CORO1C, CPEB4, CPS1, CS, CSDE1, CSE1L, CSRP1, CSTA, CSTB, CTNND1, CYCS, CYP4F11, DARS1, DAZAP1, DCD, DDOST, DDX1, DDX18, DDX19B, DDX21, DDX39A, DDX3X, DDX46, DDX5, DDX6, DEK, DHCR7, DHX15, DHX29, DHX36, DHX57, DHX9, DNAH7, DNAJA1, DNAJA2, DPYSL2, DSC1, DSG1, DSP, DST, DSTN, DYNC1H1, ECM1, EDC4, EDF1, EEF1A1, EEF1A2, EEF1G, EEF2, EFTUD2, EIF1AY, EIF2A, EIF2S1, EIF2S2, EIF2S3, EIF3A, EIF3B, EIF3C, EIF3D, EIF3G, EIF3H, EIF3L, EIF4A1, EIF4B, EIF4E, EIF4G1, EIF4G2, EIF4G3, EIF4H, EIF5A, ELAVL1, ENO1, EPB41L1, EPHX1, EPRS1, ESRP1, EZR, FABP3, FABP5, FAM120A, FAM120C, FASN, FBL, FH, FKBP4, FLG2, FLNA, FLNB, FMC1-LUC7L2, FMR1, FSCN1, FUBP1, FUBP3, FUS, FXR1, FXR2, G3BP1, G3BP2, G6PD, GANAB, GAPDH, GDI1, GDI2, GEMIN5, GIGYF2, GNB1, GOLT1B, GPATCH8, GPI, GRSF1, GSPT1, GSR, GSTP1, GTF3C1, H1-0, H1-2, H1-3, H1-4, H1-5, H2AC19, H2BC17, H3-7, H3C15, H4C15, HABP4, HACD3, HADHA, HBA2, HDGF, HDLBP, HMGB1, HNRNPA0, HNRNPA1, HNRNPA2B1, HNRNPA3, HNRNPAB, HNRNPC, HNRNPD, HNRNPDL, HNRNPF, HNRNPH1, HNRNPH3, HNRNPK, HNRNPL, HNRNPM, HNRNPR, HNRNPU, HRNR, HSD17B11, HSP90AA1, HSP90AB1, HSP90B1, HSPA1A, HSPA4, HSPA5, HSPA8, HSPA9, HSPB1, HSPD1, HSPE1, HSPH1, IARS1, IARS2, IFIT5, IGF2BP1, IGF2BP2, IGF2BP3, ILF3, IQGAP1, JMJD1C, JUP, KARS1, KHDRBS1, KHSRP, KIF1C, KIF5B, KIF5C, KPNA2, KPRP, KRT1, KRT10, KRT14, KRT16, KRT17, KRT18, KRT19, KRT2, KRT31, KRT33B, KRT5, KRT6A, KRT6B, KRT7, KRT72, KRT77, KRT78, KRT8, KRT80, KRT86, KRT9, KYNU, LARP1, LARP1B, LARP4, LARP4B, LASP1, LCP1, LDHA, LDHB, LMAN1, LMNA, LMNB1, LONP1, LRPPRC, LSM14A, LSM14B, LSM3, MAP3K20, MAP4, MATR3, MBNL1, MCCC1, MCCC2, MCM3, MCM5, MCM6, MCU, MDH1, MDH2, MGST1, MKRN2, MLEC, MOV10, MRPS26, MSI2, MSN, MTHFD1, MTHFSD, MVP, MYH13, MYH9, MYO1B, MYOF, NACA, NAP1L4, NARS1, NASP, NAT10, NME1-NME2, NMT1, NONO, NPM1, NQO1, NUCLEOLIN, NUFIP2, NUMA1, P4HB, PA2G4, PABPC1, PABPC3, PABPC4, PABPC4L, PAFAH1B1, PAICS, PAIP1, PARK7, PARP1, PARP12, PATL1, PC, PCBP1, PCBP2, PCCA, PCCB, PDCD6IP, PDHA1, PDIA3, PDIA4, PDK4, PDLIM1, PEBP1, PFKP, PFN1, PGAM1, PGD, PGK1, PHB1, PHB2, PHGDH, PIP, PKM, PKP1, PLAA, PLEC, PNN, POP1, POP4, POP7, PPA1, PPIA, PPIB, PPP1CA, PPP1CB, PPP1CC, PRDX1, PRDX2, PRDX3, PRDX4, PRDX6, PRKDC, PRMT1, PRP4K, PRRC2C, PRSS1, PSMB5, PSMB6, PSMD1, PSMD3, PSMD6, PTBP1, PTBP3, PTGES3, PTGR1, PTMA, PUF60, PUM1, PUM2, PURA, PURB, PYGB, R3HDM1, R3HDM2, RAB10, RAB13, RAB1A, RAB1B, RAB2A, RAB3D, RAB7A, RACK1, RALY, RAN, RANBP1, RANBP2, RBBP4, RBBP6, RBFOX1, RBM14, RBM24, RBM3, RBM39, RBM4, RBM47, RBMS1, RBMS2, RBMX, RBPMS, RCC2, RDX, RECQL, RMP64, RPL10A, RPL11, RPL12, RPL13, RPL13A, RPL14, RPL15, RPL18A, RPL19, RPL21, RPL22, RPL23, RPL23A, RPL26, RPL27, RPL27A, RPL28, RPL29, RPL3, RPL30, RPL31, RPL34, RPL37, RPL4, RPL5, RPL6, RPL7, RPL7A, RPL8, RPLP0, RPLP2, RPN1, RPN2, RPP25, RPP25L, RPP30, RPP38, RPP40, RPS10, RPS11, RPS12, RPS13, RPS14, RPS15, RPS15A, RPS16, RPS18, RPS2, RPS20, RPS23, RPS24, RPS26, RPS27, RPS27A, RPS28, RPS3, RPS3A, RPS4X, RPS5, RPS6, RPS7, RPS8, RPS9, RPSA, RTCB, RTRAF, S100A4, S100A6, S100A7, S100A8, S100A9, SAP18, SBSN, SDCBP, SDHA, SEC23A, SERBP1, SERPINB12, SERPINB3, SET, SF3B2, SF3B3, SFPQ, SHFL, SHMT2, SLC25A3, SLC25A5, SLC25A6, SLC7A5, SMU1, SND1, SNRNP200, SNRNP70, SON, SPATS2L, SQSTM1, SRC, SRRM2, SRSF1, SRSF2, SRSF3, SRSF5, SRSF6, SRSF7, SRSF9, SSB, SSR4, SSRP1, ST6GALNAC1, STAT1, STAU1, STIP1, STMN1, STRAP, STT3A, SUPT16H, SYNCRIP, TAGLN2, TARDBP, TCOF1, TCP1, TECR, TGM2, TGM3, TIA1, TIAL1, TKT, TM9SF2, TMED2, TMEM205, TMSB10, TMSB4X, TNPO1, TOP2A, TOP2B, TPI1, TPM3, TPR, TRA2B, TRAP1, TRIM25, TRIM28, TRIM56, TSLIG3A, TTF2, TTN, TUBA1A, TUBA8, TUBB, TUBB3, TUBB4B, TUFM, TXN, TXNRD1, U2AF2, U2SURP, UBA1, UBA2, UBAP2L, UCHL1, UGDH, UPF1, USO1, USP10, VCP, VDAC1, VDAC2, VDAC3, VIM, WDR1, XRCC5, XRCC6, XRN1, YARS1, YBX1, YBX3, YKT6, YTHDC2, YTHDF3, YWHAE, YWHAG, YWHAH, YWHAQ, YWHAZ, ZC3H4, ZC3H7A, ZC3H7B, ZC3HAV1, ZCCHC3, ZMPSTE24, ZNF598, ZNF804B, ZNFX1

Column: mmc1.xlsx-sgmRNA_vs_gRNA_human_only-geneSymbol
Caption: See also Figure S1 and **Tables S1**  Table S1. Quantitative mass spectrometry data for subgenome-resolved SARS-CoV-2 RNA interactomes, related to Figure 1
Genes (503): A1CF, ABCE1, ACLY, ACO2, ACTA1, ACTB, ACTBL2, ACTN1, ACTN4, ADH5, AGO1, AGO2, AHCY, AHNAK, AKAP1, AKR1B1, AKR1B10, AKR1C1, ALB, ALDH18A1, ALDH1A1, ALDH2, ALDOA, ANP32B, ANXA2, AP2A1, AP2B1, AP2M1, APMAP, ARF1, ARG1, ARHGDIA, ARPC1B, ARPC4, ATP2A2, ATP5F1A, ATP5F1B, ATXN2, ATXN2L, AZGP1, BCLAF1, BLMH, C18orf21, CACYBP, CAD, CALM3, CALML5, CALR, CAP1, CAPRIN1, CAPZB, CCT2, CCT3, CCT5, CCT6A, CCT7, CCT8, CELF1, CFL1, CHORDC1, CLIC1, CLTC, CLTCL1, CNBP, COPA, COPB2, CORO1C, CPS1, CS, CSDE1, CSE1L, CSRP1, CSTA, CSTB, DARS1, DAZAP1, DCD, DDOST, DDX1, DDX18, DDX19B, DDX21, DDX39A, DDX3X, DDX46, DDX5, DDX6, DHCR7, DHX15, DHX29, DHX36, DHX9, DNAJA1, DNAJA2, DSC1, DSG1, DSP, DST, DSTN, DYNC1H1, EDC4, EEF1A1, EEF1G, EEF2, EFTUD2, EIF1AY, EIF2A, EIF2S1, EIF2S2, EIF2S3, EIF3A, EIF3B, EIF3C, EIF3D, EIF3G, EIF3H, EIF3L, EIF4A1, EIF4B, EIF4E, EIF4G1, EIF4G2, EIF4G3, EIF4H, EIF5A, ELAVL1, ENO1, EPHX1, EPRS1, ESRP1, EZR, FABP5, FAM120A, FASN, FBL, FKBP4, FLG2, FLNA, FLNB, FMR1, FSCN1, FUBP1, FUBP3, FUS, FXR1, FXR2, G3BP1, G3BP2, G6PD, GANAB, GAPDH, GDI1, GDI2, GEMIN5, GIGYF2, GNB1, GPATCH8, GPI, GRSF1, GSPT1, GSR, GSTP1, GTF3C1, H1-0, H1-2, H1-3, H1-5, H2AC19, H3-7, H3C15, H4C15, HABP4, HACD3, HADHA, HDGF, HDLBP, HNRNPA0, HNRNPA1, HNRNPA2B1, HNRNPA3, HNRNPAB, HNRNPC, HNRNPD, HNRNPDL, HNRNPF, HNRNPH1, HNRNPH3, HNRNPK, HNRNPL, HNRNPM, HNRNPR, HNRNPU, HRNR, HSD17B11, HSP90AA1, HSP90AB1, HSP90B1, HSPA1A, HSPA4, HSPA5, HSPA8, HSPA9, HSPB1, HSPD1, HSPE1, IARS1, IARS2, IFIT5, IGF2BP1, IGF2BP2, IGF2BP3, ILF3, IQGAP1, JUP, KARS1, KHSRP, KIF1C, KIF5B, KPRP, LARP1, LARP1B, LARP4, LARP4B, LASP1, LDHA, LMAN1, LMNA, LMNB1, LONP1, LRPPRC, LSM14A, MAP3K20, MAP4, MATR3, MBNL1, MCM3, MCM5, MCM6, MCU, MDH1, MDH2, MGST1, MKRN2, MLEC, MOV10, MSI2, MTHFD1, MYH13, MYH9, MYO1B, NACA, NARS1, NAT10, NMT1, NONO, NPM1, NQO1, NUCLEOLIN, NUFIP2, P4HB, PA2G4, PABPC1, PABPC4, PAFAH1B1, PAICS, PARK7, PARP1, PATL1, PCBP1, PCBP2, PDCD6IP, PDHA1, PDIA3, PDIA4, PEBP1, PFN1, PGAM1, PGD, PGK1, PHB1, PHB2, PHGDH, PKM, PKP1, PLAA, PLEC, PNN, POP1, POP4, POP7, PPA1, PPIA, PPIB, PPP1CA, PPP1CB, PPP1CC, PRDX1, PRDX2, PRDX3, PRDX4, PRDX6, PRKDC, PRMT1, PRRC2C, PRSS1, PSMB5, PSMB6, PSMD1, PSMD3, PSMD6, PTBP1, PTBP3, PTGES3, PTGR1, PUF60, PUM1, PUM2, PURB, PYGB, R3HDM1, RAB10, RAB13, RAB1A, RAB1B, RAB2A, RAB3D, RAB7A, RACK1, RALY, RAN, RANBP2, RBBP4, RBBP6, RBFOX1, RBM14, RBM3, RBM39, RBM4, RBM47, RBMS1, RBMS2, RBMX, RCC2, RDX, RECQL, RMP64, RPL10A, RPL11, RPL12, RPL13, RPL13A, RPL14, RPL15, RPL18A, RPL21, RPL22, RPL23, RPL26, RPL27, RPL27A, RPL28, RPL3, RPL30, RPL31, RPL34, RPL4, RPL5, RPL6, RPL7, RPL7A, RPL8, RPLP0, RPN1, RPN2, RPP25, RPP25L, RPP30, RPP38, RPP40, RPS10, RPS11, RPS12, RPS13, RPS14, RPS15, RPS15A, RPS16, RPS18, RPS2, RPS20, RPS23, RPS24, RPS26, RPS27, RPS28, RPS3, RPS3A, RPS4X, RPS5, RPS6, RPS7, RPS8, RPS9, RPSA, RTCB, S100A9, SBSN, SDHA, SEC23A, SERBP1, SERPINB12, SERPINB3, SF3B3, SFPQ, SHFL, SHMT2, SLC25A3, SLC25A5, SLC25A6, SLC7A5, SMU1, SND1, SNRNP200, SNRNP70, SON, SPATS2L, SRC, SRSF1, SRSF2, SRSF3, SRSF5, SRSF6, SRSF7, SRSF9, SSB, SSR4, SSRP1, STAT1, STAU1, STIP1, STMN1, STRAP, STT3A, SUPT16H, SYNCRIP, TARDBP, TCOF1, TCP1, TECR, TGM2, TGM3, TIA1, TIAL1, TKT, TM9SF2, TMED2, TOP2A, TOP2B, TPI1, TRA2B, TRAP1, TRIM25, TRIM56, TTN, TUBA8, TUBB, TUBB4B, TUFM, TXN, TXNRD1, U2AF2, UBA1, UBA2, UBAP2L, UCHL1, UGDH, UPF1, USO1, USP10, VCP, VDAC1, VDAC2, VDAC3, VIM, WDR1, XRCC5, XRCC6, YARS1, YBX1, YBX3, YKT6, YTHDF3, YWHAE, YWHAG, YWHAH, YWHAQ, YWHAZ, ZC3H7A, ZC3H7B, ZC3HAV1, ZCCHC3, ZMPSTE24, ZNF598
